Paper: PMC7362408
Gene lists read by software from the paper's tables and supplementary files (Rummagene). Names were converted to human gene symbols, whatever the organism studied; row order is not kept.

Column: 12967_2020_2445_MOESM1_ESM.docx-1-Gene
Caption: detected genes exons related to cardiac development. Target sequencing of FGF8 (GenBank accession number NC_0000**1**)  Additional file 1: Table S1. Primer pairs used to amplify the coding regions contain candidate variants. Table S2. Primer pairs used to screen of downstream target genes of FGF8 and FGF10. Figure S1. Cardiac ultrasound results in patients. A and B Echocardiography of a patient with TOF labeled F150, C Echocardiography of a patient with single atrium and single ventricle labeled S033. Figure S2. Screening of downstream target genes of FGF8 and FGF10. A and C Screening of downstream target genes of FGF8 in human cardiomyocytes and HEK293T cells, B and D Screening of downstream target genes of FGF10 in human cardiomyocytes and HEK293T cells (n = 3). GAPDH was used as an internal control
Genes (15): BMP15 ETV1 ETV4 FGF22 FGFR2 HDAC9 NOTCH1 SNAI1 SOX10 SOX2 SOX9 TBX1 TBX2 WNT3A WNT4
